Paper: PMC8081907
Source: Rummagene, which extracts columns of genes from supplementary tables. Genes are given as human symbols even where the study used another organism, and not in the table's order.

Column: DataSheet_1.docx-0-gene
Caption: IgG. The experimental and analytic workflow for cytometric and single-cell transcriptomics is depicted in **Supplemental Figure 1**  Click here for additional data file
Genes (202): ABLIM1, ACTB, ACTG1, ACTN4, ADGRG1, ADRB2, ADTRP, AHNAK, ANXA1, ANXA11, ANXA2, ANXA6, AOAH, APMAP, APOBEC3G, AQP3, ARHGAP15, ARL4C, ARPC2, ASCL2, B2M, BHLHE40, BIRC3, C12orf75, C1orf21, CALM1, CALR, CAST, CCL4, CCL5, CCR7, CD2, CD300A, CD320, CD52, CD69, CD7, CD74, CD99, CFL1, CHST12, CLEC2B, CLIC1, COTL1, CST7, CTLA4, CTSC, CTSW, CX3CR1, CXCR4, CYBA, DUSP1, DUSP2, DUSP21, EEF1B2, EFHD2, EMP3, EZR, FCMR, FCRL6, FGFBP2, FGR, FHIT, FLNA, FOS, FOXP3, GAPDH, GBP5, GNG2, GNLY, GSTK1, GSTP1, GZMA, GZMB, GZMH, GZMK, GZMM, HCST, HLA-A, HLA-B, HLA-C, HLA-DPA1, HLA-DPB1, HLA-DQB1, HLA-DRA, HLA-DRB1, HLA-E, HOPX, ID2, IFITM2, IFITM3, IKZF2, IL10RA, IL2RA, IL32, IL7R, ITGAL, ITGAM, ITGB1, ITGB2, JUN, KLF6, KLRB1, KLRG1, LAIR2, LCP1, LEF1, LGALS1, LGALS3, LIMS1, LITAF, LSP1, LTB, LY6E, LYAR, MATK, MBP, MSN, MT-ATP6, MT-CO1, MT-ND4, MT-ND5, MT2A, MYBL1, MYL6, MYO1F, MYO1G, NDFIP1, NHERF1, NKG7, PABPC1, PAXX, PFN1, PIK3IP1, PLAAT4, PLEK, PLP2, PPIB, PPP1CA, PPP1R15A, PPP1R18, PPP2R5C, PRF1, PRSS23, PSMB9, PSME1, PTGDR, PTPRC, PYHIN1, RAC2, RASSF1, RGS1, RPL32, RPL5, RPS13, RPS23, RPS26, RPS3A, RPS5, RTKN2, S100A10, S100A11, S100A4, S100A6, S1PR5, SAMD3, SARAF, SAT1, SELL, SELPLG, SH2D2A, SH3BGRL3, SHMT2, SPN, SPON2, SRGN, STAM, STOM, SYNE1, SYNE2, TAGLN2, TBX21, TCF7, TGFB1, TGFBR3, TIGIT, TIMP1, TMSB4X, TNFAIP3, TNFRSF1B, TPST2, TRADD, UBB, UBC, UCP2, USP15, VIM, YWHAQ, ZEB2, ZFP36, ZFP36L2, ZNF683
